Gene lists read by software from the paper's tables and supplementary files (Rummagene). Names were converted to human gene symbols, whatever the organism studied; row order is not kept.

Genes (38): AFF3, ARL4C, BTLA, CD1B, CD1D, CD226, CD38, CEACAM4, CHPF, CXCR5, DERL3, DNASE1L3, EIF5A2, FASLG, FOS, HPGD, HRK, HSH2D, IL12RB1, IL4I1, KLRB1, LGALS2, LIF, MYBL1, MYCL, NKG7, NR4A2, NR4A3, PHLDA1, PTPRE, RAB27B, RAB30, RILPL2, RTKN2, S100A9, SIRPA, TBX21, VMO1
Column: mmc1.pdf-0-AURKB

Genes (503): ABI3, ACOT7, ACSL1, ACY3, ADORA3, ADRB1, AFF3, AHR, AIF1, ANKLE1, ANKS1B, ANXA1, APOBEC3G, APOBEC3H, AREG, ARHGAP24, ARL4C, ARPC5L, ASF1B, ASGR1, ASGR2, ASPM, ATF3, ATP6V1F, AURKB, B3GNT7, BACE2, BACH2, BANK1, BASP1, BATF, BATF3, BCL11A, BCL7A, BFSP2, BIRC3, BIRC5, BLK, BLNK, BTLA, BUB1, C1QA, C1QB, C1QC, C1orf54, C3AR1, CACNA2D3, CACNA2D4, CADM1, CAMK1, CAPG, CCDC50, CCL20, CCND1, CCR10, CCR2, CCR5, CD14, CD160, CD163, CD163L1, CD19, CD1B, CD1D, CD1E, CD200, CD209, CD22, CD226, CD247, CD300LB, CD36, CD37, CD38, CD40, CD40LG, CD69, CD70, CD72, CD74, CD79A, CD79B, CD83, CD8A, CD8B, CD9, CDC45, CDC6, CDCA2, CDCA4, CDCA5, CDK14, CDKN2A, CEACAM4, CENPF, CENPM, CENPW, CEP55, CHI3L2, CHMP1B, CHPF, CHST12, CIITA, CKAP2L, CKLF, CLEC10A, CLEC4A, CLEC4E, CLEC4F, CLEC4G, CLIC3, CLIC4, CLIP4, CLMB, CLNK, CLSPN, CMKLR1, CNR2, COL19A1, CPA5, CPNE5, CPVL, CR2, CREB5, CREG1, CRTAM, CSF1R, CSF2RB, CSF3R, CST7, CSTA, CTLA4, CTSB, CTSC, CTSD, CTSH, CTSW, CX3CR1, CXCL2, CXCR5, CYB561A3, DAB2, DEPDC1B, DERL3, DGAT2, DLGAP5, DNASE1L3, DOK2, DRAXIN, DSCC1, DTHD1, DTL, DTX1, DUSP10, DUSP4, E2F1, E2F5, E2F8, EBF1, EBI3, EFHC2, EGR2, EIF5A2, ELAVL4, EOMES, EPHB6, EREG, EVI2A, EZR, F13A1, F5, FAIM2, FAM110A, FAM111B, FAM124B, FAM177B, FAM3C, FANK1, FASLG, FBLN7, FCER1A, FCER1G, FCER2, FCGR1A, FCGR2B, FCGR3A, FCN1, FCRL1, FCRL2, FCRL5, FCRL6, FCRLA, FERMT3, FGFBP2, FGR, FKBP11, FKBP1B, FLT3, FNIP2, FOLR2, FOS, FOSB, FOXP3, FPR1, FPR3, FSD1, FTH1, FUT7, G0S2, GBP5, GFRA2, GGA2, GH1, GHRL, GINS2, GLUL, GM2A, GNA15, GNG7, GNLY, GPNMB, GPR183, GPR55, GPR68, GPR84, GTSE1, GZMA, GZMB, GZMH, GZMM, HCAR2, HJURP, HLA-DRB5, HOPX, HPGD, HPGDS, HRK, HS3ST1, HSH2D, HTR3A, HVCN1, ICA1, ICAM1, ICOS, ID2, IFNG, IGLL5, IKZF2, IL10, IL12RB1, IL17A, IL18R1, IL18RAP, IL1B, IL1RN, IL2, IL22, IL23R, IL26, IL27, IL2RB, IL2RG, IL33R, IL4I1, IL4R, INSIG1, IRF8, ISG20, ITGAM, ITM2A, JAKMIP1, KCNK13, KCNMB1, KCNN3, KIT, KLRB1, KLRC1, KLRC2, KLRC4, KLRD1, KLRF1, KLRG1, KMO, KRT1, KRT81, KRT86, LAG3, LAIR2, LCN8, LGALS2, LIF, LILRB1, LMNA, LRRC25, LRRN3, LST1, LY86, LYZ, MAFF, MANF, MAP3K7CL, MATK, MBD4, MCL1, MCM10, MEF2C, MEOX1, MERTK, MILR1, MITF, MKI67, MMP9, MNDA, MS4A1, MS4A4A, MS4A6A, MS4A7, MSR1, MYBL1, MYCL, MZB1, NCAM1, NCAPG, NCF1, NCF4, NEIL3, NELL2, NFKBIA, NFKBIZ, NIBAN3, NINJ2, NKG7, NLRP3, NR4A2, NR4A3, NTRK1, NUCB2, NUGGC, NUSAP1, NXT1, OLFM2, OLR1, OSM, P2RX1, P2RX5, P2RY14, P2RY6, PAQR4, PAX5, PBK, PDCD1, PDE4D, PDE6G, PHLDA1, PLA2G2D, PLA2G7, PLAAT4, PLAUR, PLD3, PLD4, PLEKHF1, PNOC, POU2AF1, PPIF, PPP1R15A, PPP2R2B, PRF1, PRKCH, PTAFR, PTGDR, PTGS1, PTGS2, PTPN22, PTPN6, PTPN7, PTPRE, PTTG1, PYHIN1, QPCT, RAB20, RAB27B, RAB30, RAB31, RAMP1, RASGRP3, RASGRP4, REL, RGS17, RGS2, RILPL2, RIPK2, RNASE1, RNASE2, RNASE6, RNGTT, RRM2, RTKN2, RTN1, RUNX3, S100A8, S100A9, S100B, SAMD3, SARDH, SCGB3A1, SDS, SEL1L3, SEMA4A, SEMA6B, SEMA7A, SERPINB1, SGK1, SH2D1B, SH2D2A, SIGLEC1, SIGLEC10, SIGLEC12, SIRPA, SKA1, SKA3, SLAMF7, SLC2A3, SLC40A1, SLC45A3, SLC4A10, SLC4A2, SLC7A8, SLC8A1, SLFN12L, SP140, SPHK1, SPIB, SPINK2, SRGN, ST6GAL1, STAB1, STAP1, STRBP, STX11, STX7, SUSD4, SWAP70, SYTL3, TACSTD2, TBX21, TCL1A, TESC, TFEC, THBD, TIAM2, TIFA, TIFAB, TIGIT, TIMP3, TK1, TLE1, TLR10, TM6SF1, TMEM156, TMEM86A, TMPRSS3, TNFRSF13B, TNFRSF13C, TNFRSF17, TNFRSF18, TNFRSF1B, TNFRSF4, TNFRSF9, TNFSF11, TNFSF13B, TNFSF14, TNFSF9, TOX, TPD52, TPST2, TRAT1, TREM1, TROAP, TRPM2, TSHR, TUBA1B, TXNDC5, UAP1, UBASH3B, UBE2C, UBXN10, USP6NL, UTS2, VCPKMT, VIM, VMO1, VNN2, VPREB3, VSIG4, WDFY4, WNT10A, XCL1, XCL2, ZBTB16, ZBTB32, ZFP36, ZNF385A, ZNF683
Column: mmc4.xlsx-reducedTypes_logTP10K_1-Unnamed_0; mmc4.xlsx-reducedTypes_Zscore-Unnamed_0; mmc4.xlsx-allTypes_logTP10K_1-Unnamed_0; mmc4.xlsx-allTypes_Zscore-Unnamed_0

Genes (16): C1QA, CCL19, CCL5, CD69, CD74, CD79A, CD8A, HLA-DPA1, HLA-DPB1, IL7R, LSP1, REG1A, RPS27, SSR4, TIGIT, TPT1
Column: mmc5.xlsx-Canonical_genes-Enriched_Gene

Genes (27): ADRB2, ARG1, BMP2, CCR2, CD163, CD86, CLEC4E, CSF1R, CX3CR1, F13A1, FCGR1A, FLT3, HLA-DRB1, HMOX1, IFNGR1, IFNGR2, IL10, IL10RA, IL1R1, IL4R, ITGAE, ITGAM, ITGAX, MRC1, RETN, TLR4, TNF
Column: mmc6.xlsx-Monocytes-Gene; mmc6.xlsx-Macrophages-Gene; mmc6.xlsx-Mast-Gene; mmc6.xlsx-DendriticCells-Gene; mmc6.xlsx-NaturalKillers-Gene; and 6 more

Genes (10): CTSC, CTSD, FABP3, GM2A, HSD17B14, MERTK, NPL, NR1H3, PLD3, SLC7A8
Column: mmc7.xlsx-Macrophages-Average_Expression; mmc7.xlsx-Macrophages-Frequency

Genes (10): CD14, CD36, CENPM, COQ2, CREG1, GPNMB, IGF1, KYNU, RAB31, TROAP
Column: mmc7.xlsx-Monocytes-Unnamed_1; mmc7.xlsx-Monocytes-Unnamed_14

Genes (10): ABCB8, ARHGEF6, CD9, CNRIP1, FAIM, GLUL, HPGD, MPP1, SLC4A2, TBXAS1
Column: mmc7.xlsx-Mast-Average_Expression; mmc7.xlsx-Mast-Frequency

Genes (10): ASGR2, CD1B, CD1C, CFP, DGAT2, DSE, FCN1, G0S2, HCAR3, THBD
Column: mmc7.xlsx-DendriticCells-Average_Expression; mmc7.xlsx-DendriticCells-Frequency

Genes (9): CD28, DEF6, GZMM, ICA1, ICOS, IKZF1, MAGEH1, PLEKHF1, SIAH2
Column: mmc7.xlsx-CD4_TCells-Average_Expression; mmc7.xlsx-CD4_TCells-Frequency

Genes (7): CD160, KIR3DL2, KLRC2, NKG7, SYTL3, TMIGD2, TPRG1
Column: mmc7.xlsx-CD8_TCells-Average_Expression; mmc7.xlsx-CD8_TCells-Frequency

Genes (10): B3GNT7, BCO2, EGR2, FGFBP2, FSD1, KLRF1, NCAM1, PFN1, REL, RNF125
Column: mmc7.xlsx-NKs-Average_Expression; mmc7.xlsx-NKs-Frequency

Genes (10): AFF3, ARHGAP24, CD72, CNR2, FCER2, FCRL3, FUT7, NIBAN3, TEX9, ZBED2
Column: mmc7.xlsx-Follicular-Average_Expression; mmc7.xlsx-Follicular-Frequency

Genes (10): ANKLE1, CAMP, DTX1, EME1, ESCO2, NUGGC, SHCBP1, TTC9, TTK, UCHL1
Column: mmc7.xlsx-CyclingB-Average_Expression; mmc7.xlsx-CyclingB-Frequency

Genes (1979): A2M, AAK1, AASDHPPT, ABCA6, ABCG2, ABHD10, ABI1, ABRACL, ACAP1, ACO1, ACO2, ACOT9, ACTB, ACTR10, ACTR2, ACVRL1, ADAM10, ADAM15, ADAMTS1, ADARB1, ADAT1, ADHFE1, ADI1, ADIRF, ADM, ADRM1, AFF4, AGGF1, AGPAT2, AGPAT3, AGTRAP, AHRR, AIF1, AIM2, AIMP1, AIMP2, AK4, AK6, AKIP1, AKNA, AKT3, ALAD, ALCAM, ALDH16A1, ALDH2, ALDH3B1, ALDH4A1, ALDH9A1, ALDOC, ALG3, ALG6, ALOX5, ALOX5AP, ALPL, ALYREF, AMBRA1, AMDHD2, AMY2B, AMZ1, ANAPC1, ANAPC11, ANAPC16, ANGEL1, ANKLE2, ANKRD11, ANKRD36, ANKRD40, ANKRD44, ANKRD9, ANP32B, ANTKMT, ANXA1, ANXA2, ANXA5, AP1B1, AP1G1, AP1S1, AP1S2, AP2S1, AP3M1, AP3S2, APCDD1, APIP, APLP2, APMAP, APOBEC3A, APOL4, APOL6, APOOL, APRT, APTX, AQP1, ARAP2, AREG, ARF1, ARF4, ARHGAP31, ARHGDIA, ARHGDIB, ARHGEF17, ARHGEF19, ARID1B, ARID4B, ARID5B, ARL1, ARL14EP, ARL16, ARL2, ARL3, ARL4C, ARL6IP1, ARL6IP4, ARL8A, ARLN, ARMC10, ARPC1A, ARPC3, ARPC4, ARPC5, ARRB1, ARRB2, ARRDC3, ASAH1, ASGR1, ASH1L, ASMTL, ASTE1, ATF1, ATF3, ATF5, ATF7IP, ATG101, ATM, ATOH8, ATOX1, ATP1A1, ATP1B3, ATP2A2, ATP2A3, ATP2B1, ATP2C1, ATP6V0B, ATP6V0E1, ATP6V0E2, ATP6V1B2, ATP6V1C2, ATP6V1F, ATP6V1G1, ATP7A, ATXN10, ATXN7L3, ATXN7L3B, AURKAIP1, AXL, B2M, BAG1, BATF3, BBLN, BBS7, BCAR1, BCAR3, BCAS2, BCKDHA, BCKDK, BCL2, BCL2A1, BCL2L12, BCL7C, BCORL1, BDH2, BEND7, BHLHE41, BICD1, BID, BIN1, BKGD, BLOC1S1, BLTP3B, BLVRA, BLVRB, BOLA2B, BRI3, BRI3BP, BRIX1, BRK1, BSG, BST2, BTBD8, BTF3, BTF3L4, BTG1, BTG2, BTN3A2, BZW1, C11orf58, C12orf57, C19orf25, C19orf53, C1QA, C1QB, C1QC, C1orf122, C1orf159, C1orf162, C1orf35, C1orf54, C22orf39, C2orf68, C5AR1, CA12, CA5B, CAB39L, CABIN1, CACNG8, CADM1, CADM4, CALCOCO1, CALCR, CALHM2, CALR, CALY, CAMKK1, CAMKK2, CANX, CAP1, CAPG, CAPN10, CAPN2, CAPZA1, CAPZB, CASKIN2, CAT, CBFA2T3, CBR1, CBX4, CCDC112, CCDC124, CCDC14, CCDC141, CCDC28A, CCDC50, CCDC82, CCDC85B, CCDC88C, CCHCR1, CCL4, CCL4L2, CCNB1IP1, CCNDBP1, CCNG2, CCNH, CCNI, CCNYL1, CCSER1, CCT7, CD14, CD163, CD1C, CD1D, CD2, CD300C, CD300LB, CD300LF, CD302, CD320, CD3D, CD3E, CD3G, CD4, CD40, CD44, CD55, CD6, CD63, CD68, CD69, CD74, CD81, CD83, CD86, CD9, CDC123, CDC34, CDC37, CDC50A, CDIP1, CDK2AP1, CDK2AP2, CDK3, CDK5, CDKN2AIP, CDKN2D, CDV3, CEBPA, CEBPB, CEBPD, CEBPG, CEP170, CEP70, CFAP410, CFAP44, CFD, CFP, CHCHD1, CHCHD10, CHCHD2, CHID1, CHMP1A, CHMP1B, CHMP3, CHMP5, CHORDC1, CHPT1, CHST13, CHTF18, CHTF8, CIAO1, CIAO2B, CIRBP, CISD3, CITED2, CIZ1, CKLF, CKS2, CLC, CLEC10A, CLEC12A, CLEC4A, CLEC5A, CLEC6A, CLEC9A, CLIC1, CLK2, CLNS1A, CLPP, CLTA, CMIP, CMTM3, CNBP, CNGA1, CNP, CNRIP1, COA3, COA4, COA6, COA8, COLGALT1, COMMD1, COMMD3, COMMD5, COMMD6, COMT, COPB1, COPE, COPS3, COPS5, COPS6, COPS7A, COPZ1, COQ7, CORO1A, COTL1, COX14, COX15, COX17, COX5A, COX6A1, COX6C, COX7A2, COX7B, COX7C, COX8A, COXFA4, CPNE3, CPNE8, CPNE9, CPT1A, CPVL, CREBL2, CREM, CRIP1, CRTC2, CRYBG3, CRYL1, CSAD, CSF1R, CSF2RA, CSK, CSNK1A1, CSNK2B, CSRP1, CST3, CSTB, CSTF2, CTBP2, CTC1, CTDNEP1, CTNNA1, CTSA, CTSB, CTSC, CTSD, CTSF, CTSH, CTSL, CTSO, CTSS, CTSZ, CTTNBP2, CTU1, CUEDC2, CUTA, CWC15, CXCL1, CXCL16, CXCL2, CXCL3, CXCL8, CXXC5, CYB561D2, CYBA, CYBB, CYC1, CYCS, CYP4V2, CYSTM1, CYTH1, CYTH2, CZIB, DAB2, DAD1, DAP, DARS1, DAZAP1, DBI, DBNL, DCAF12, DCAF6, DCP2, DCTD, DCTN2, DCTN3, DDAH2, DDB1, DDIT4, DDX17, DDX18, DDX21, DDX24, DDX3X, DDX41, DDX5, DDX60L, DECR1, DEF8, DEFB1, DEK, DENND3, DES, DESI2, DGAT1, DGCR6, DGCR6L, DGUOK, DHDDS, DHRS12, DHRS3, DHRS4, DHRS7, DHRS9, DIAPH1, DIDO1, DIP2B, DLL1, DNAAF10, DNAJA1, DNAJB1, DNAJB12, DNAJC14, DNAJC8, DNAL4, DNPEP, DNPH1, DNTTIP1, DOCK10, DOCK7, DOK2, DOT1L, DPCD, DPEP2, DPM2, DPM3, DPYSL2, DRAM1, DRAP1, DSN1, DSTN, DUSP1, DUSP2, DUSP22, DUSP23, DUSP3, DUSP5, DUT, DYNLL1, DYRK1A, DYRK1B, DYRK3, EAF1, EAF2, EARS2, ECHS1, ECSIT, EDF1, EEF1A1, EEF1B2, EEF2, EFEMP1, EGR1, EID1, EIF2AK4, EIF2D, EIF2S2, EIF3B, EIF3D, EIF3E, EIF3F, EIF3G, EIF3H, EIF3K, EIF3M, EIF4A3, EIF4B, EIF4E2, EIF5A, ELF1, ELOF1, ELOVL1, ELOVL6, EMC4, EMG1, EML3, EMP1, ENDOG, ENG, ENO1, ENPP2, ENY2, EP400, EPC1, EPDR1, EPHB2, EPHX1, EPS8, EPSTI1, ERI3, ERLIN2, ESD, ESYT2, ETFB, ETS1, ETS2, ETV5, EXOC6, EXOC7, EXOSC3, EZR, F13A1, FABP5, FADS2, FAM114A1, FAM174A, FAM221A, FAM50A, FAM50B, FAM53C, FAM76A, FBXL15, FBXL6, FBXO38, FBXW11, FBXW5, FCER1A, FCER1G, FCER2, FCGR2A, FCGR2B, FCGR3B, FCGRT, FCN1, FDPS, FECH, FEN1, FES, FGD2, FGD4, FGL2, FGR, FIS1, FITM2, FKBP1A, FKBP2, FKBP3, FKBP5, FLT1, FLT3, FLYWCH2, FNDC3A, FOLR2, FOS, FOSB, FOSL2, FOXJ3, FOXN3, FOXP1, FOXP4, FPR3, FSCN3, FTCDNL1, FTH1, FTL, FUBP3, FUCA1, FUCA2, FUNDC2, FURIN, FXYD5, GAA, GABARAP, GABARAPL1, GADD45B, GADD45GIP1, GALE, GALK1, GANAB, GAPT, GART, GASK1A, GATB, GATM, GBP1, GCA, GDE1, GDPD5, GET1, GFI1B, GFRA2, GFUS, GGCX, GGPS1, GIMAP2, GIPC1, GIT1, GIT2, GLB1, GLIPR1, GLRX, GLUL, GMFG, GMPR2, GNAI2, GNB1, GNB1L, GNG5, GNL1, GNLY, GNPDA1, GNPTG, GOLGA8B, GOLGB1, GOPC, GORAB, GPAA1, GPBAR1, GPN1, GPN3, GPR108, GPR137, GPR137B, GPR183, GPR27, GPR68, GPR82, GPR84, GPRC5C, GPSM3, GPX4, GRB2, GRHPR, GRINA, GRIP1, GRN, GSN, GSTK1, GSTM1, GSTO1, GTF2A2, GTF2F1, GTF3A, GTF3C6, GUF1, GUK1, GYG1, GYPC, GZMA, H1-0, H1-10, H2AJ, H2AZ1, H2AZ2, H2BC21, H4C4, H4C5, HADH, HARBI1, HAT1, HAUS1, HAVCR2, HBA1, HBA2, HBB, HBEGF, HBS1L, HCAR3, HCST, HDAC3, HDAC4, HDC, HDDC2, HDLBP, HEBP2, HEG1, HELZ, HERPUD1, HES1, HIF1AN, HIGD1A, HINT1, HIPK3, HMGA1, HMGB1, HMGB2, HMGN1, HMGN2, HMGXB3, HMOX1, HNMT, HNRNPA1, HNRNPA3, HNRNPAB, HNRNPC, HNRNPK, HPRT1, HRAS, HSDL2, HSP90AA1, HSP90B1, HSPA1A, HSPA1B, HSPA2, HSPA5, HSPB1, HSPBP1, HSPD1, HSPE1, HTR7, HVCN1, HYCC2, HYKK, ICAM1, ICAM4, IDH2, IER3, IFI27, IFI27L2, IFI30, IFI35, IFI44L, IFI6, IFIT1, IFIT2, IFIT3, IFIT5, IFITM1, IFITM2, IFITM3, IFNGR1, IFRD2, IFT27, IFT38, IFT80, IGBP1, IGF1, IGFBP7, IGFLR1, IGSF6, IKBKB, IKZF1, IL12RB1, IL13RA1, IL15, IL16, IL18BP, IL1A, IL1B, IL1R1, IL2RG, IL6R, ILF2, ILF3, IMP3, IMPDH2, INAFM1, INCA1, INF2, INO80C, INPP1, INPP4B, INPP5B, IPCEF1, IPMK, IPO13, IQGAP1, IQGAP2, IRF7, ISG15, ISOC2, ITGA10, ITGAM, ITGB1, ITGB1BP1, ITGB2, ITGB3BP, ITK, ITPA, IVNS1ABP, JAK1, JDP2, JMJD8, JOSD1, JPH4, JUN, JUND, KANSL1, KBTBD4, KCNE3, KCNN4, KCNQ1, KCTD10, KCTD12, KDELR2, KHDRBS1, KHSRP, KIAA0825, KIF21A, KIF5B, KLC4, KLF11, KLF16, KLF2, KLF4, KLF6, KLHDC3, KLHL24, KLHL26, KLHL27, KLRG1, KPNA2, KPNA4, KRCC1, KRT10, KRTCAP2, KXD1, LACTB, LAG3, LAGE3, LAMP3, LAMTOR1, LAMTOR2, LAMTOR4, LAP3, LAPTM5, LAT2, LCMT1, LDHA, LENG1, LGALS1, LGALS2, LGALS3, LGMN, LILRA1, LILRA5, LILRB2, LILRB4, LIN7A, LIPF, LITAF, LMAN2, LMNA, LMO2, LNPEP, LPAR2, LPAR6, LPCAT2, LPIN1, LRP2BP, LRRC25, LRRC4, LSM14A, LSM3, LSM7, LST1, LTBR, LTV1, LXN, LY6E, LY96, LYNX1, LYPLAL1, LYSMD2, LYSMD4, LYVE1, LYZ, LZTFL1, MACF1, MACROH2A1, MAD2L1, MAD2L1BP, MAD2L2, MAF, MAFB, MAGIX, MAK, MAK16, MALT1, MAMDC2, MANF, MAP1LC3B, MAP1LC3B2, MAP2K1, MAP2K2, MAP4K5, MAP7, MAP7D1, MAPKAPK3, MARCKS, MARVELD1, MAST2, MAVS, MBNL1, MBOAT7, MCL1, MCTP2, MCTS1, MCUR1, MDM2, MDM4, MDN1, MEA1, MED11, MED13, MED16, MED17, MEDAG, MEF2A, METRN, METRNL, METTL13, METTL23, METTL5, MFGE8, MFSD12, MGAT1, MGAT4A, MGMT, MGST2, MGST3, MICOS10, MIEN1, MIF, MIF4GD, MILR1, MIS18BP1, MIX23, MKRN1, MLEC, MLLT3, MLX, MMP15, MMP25, MNAT1, MNS1, MOCS2, MORF4L1, MORN2, MORN3, MOSPD3, MOV10, MPC1, MPDU1, MPHOSPH8, MPP1, MPRIP, MPV17, MRC1, MRFAP1, MRPL11, MRPL14, MRPL16, MRPL19, MRPL24, MRPL27, MRPL28, MRPL3, MRPL36, MRPL37, MRPL4, MRPL40, MRPL43, MRPL57, MRPS12, MRPS15, MRPS2, MRPS21, MRPS22, MRPS35, MS4A2, MS4A3, MS4A4A, MS4A6A, MS4A7, MSN, MSR1, MSRA, MSRB2, MT1X, MT2A, MTCH2, MTDH, MTHFD2, MTMR10, MTMR12, MTMR14, MTMR3, MTRFR, MTSS1, MX1, MYADM, MYC, MYG1, MYL12B, MYO1A, MYO9A, MYOC, MZT2B, N4BP2L2, NAB1, NADK, NAF1, NAGK, NANS, NAP1L1, NAPA, NBPF11, NCEH1, NCF1, NCF4, NCOA1, NCOR2, NCSTN, NDUFA1, NDUFA11, NDUFA12, NDUFA13, NDUFA3, NDUFAF2, NDUFAF3, NDUFB1, NDUFB10, NDUFB11, NDUFB2, NDUFB4, NDUFB8, NDUFC1, NDUFC2, NDUFS3, NDUFS5, NDUFS7, NDUFS8, NDUFV2, NDUFV3, NEDD8, NEK3, NEK5, NENF, NF2, NFE2L2, NFKB1, NFKBIA, NFKBID, NFS1, NFYC, NGLY1, NHERF2, NHP2, NIBAN2, NICOL1, NINJ1, NIP7, NKTR, NLE1, NLRP1, NLRP3, NMB, NMD3, NME2, NME4, NOMO1, NONO, NOP10, NOPCHAP1, NOSIP, NPC2, NPL, NPM1, NPTN, NR4A1, NR4A2, NREP, NRSN2, NSA2, NSD1, NSFL1C, NSMAF, NSMCE2, NSUN6, NTAN1, NTS, NUBP1, NUCB1, NUCKS1, NUCLEOLIN, NUDT1, NUDT16, NUDT5, NUMB, OAS1, OAS3, OAZ1, OAZ3, OBI1, OGFOD1, OGFRL1, OGT, ORAI2, OSBP, OSBPL10, OSBPL8, OSGEP, OST4, OSTF1, OXSR1, P2RX4, P2RY12, P2RY13, P4HB, PABPC4, PAG1, PAIP2B, PAK1IP1, PAK2, PALM2AKAP2, PAOX, PAQR8, PARK7, PARP1, PARP14, PARP9, PCBD1, PCBP1, PCCA, PCGF6, PCIF1, PCMT1, PCNA, PCSK7, PDCD5, PDGFRL, PDIA3, PDIA6, PDK4, PDLIM1, PEA15, PEBP1, PECR, PEMT, PEPD, PET100, PEX10, PEX5, PFDN2, PGC, PGLS, PGM2, PGRMC1, PHB1, PHC2, PHIP, PHKB, PHKG2, PHLPP1, PHPT1, PHYH, PHYHD1, PID1, PIGP, PIK3R1, PIK3R3, PILRA, PIP5K1B, PITPNA, PITRM1, PKIB, PKM, PKP2, PLAAT4, PLAC9, PLAUR, PLBD1, PLCD3, PLCG2, PLEK, PLEKHM1, PLEKHO1, PLIN2, PLK2, PLTP, PLXDC2, PMAIP1, PMEPA1, PMF1, PNISR, PNKD, PNP, PNPLA4, PNPT1, PNRC1, POC1A, POGLUT1, POLD2, POLD3, POLR1D, POLR1G, POLR2E, POLR2K, POLR2L, POMP, POP5, POU2F2, POU6F1, PPDPF, PPFIBP2, PPHLN1, PPIB, PPIE, PPIH, PPM1G, PPP1CB, PPP1R10, PPP1R14B, PPP1R15A, PPP1R15B, PPP1R18, PPP1R7, PPP2CA, PPP4C, PPT1, PPTC7, PQBP1, PRADC1, PRCC, PRCP, PRDX1, PRDX2, PRDX3, PRDX4, PRDX5, PRDX6, PRELID1, PRKAG2, PRKCA, PRKCD, PRKDC, PRKRA, PRNP, PRPSAP1, PRR13, PRRC2B, PRRC2C, PRRG1, PRXL2B, PSEN1, PSMA1, PSMA3, PSMA5, PSMA7, PSMB1, PSMB3, PSMB8, PSMB9, PSMC2, PSMC4, PSMD1, PSMD12, PSMD14, PSMD7, PSMD8, PSME1, PSME2, PSMG2, PSMG3, PSTK, PSTPIP2, PTEN, PTGDR, PTGER3, PTGES3, PTGR1, PTMA, PTPMT1, PTPN6, PTPRO, PTS, PTTG1IP, PUF60, PURA, PUSL1, PWP2, PWWP2B, PXMP2, PYCARD, PYURF, QPRT, QSOX1, RAB11A, RAB13, RAB1B, RAB20, RAB31, RAB34, RAB38, RAB39B, RAB3C, RAB4B, RAB5C, RAB8A, RAB9A, RABAC1, RAC1, RAD18, RAD51C, RAE1, RALGDS, RAMP3, RAN, RANGRF, RARA, RASA1, RASD1, RASGRP4, RBIS, RBL2, RBM12B, RBM25, RBM33, RBM8A, RBMS1, RBMX2, RC3H1, RCBTB2, RCC2, RCCD1, REEP4, REEP5, REG1A, RETN, RETSAT, REV3L, RFC5, RFNG, RFT1, RFXAP, RGCC, RGL1, RGPD5, RGS1, RGS10, RGS19, RGS2, RHBDD2, RHOB, RHOC, RHOG, RHOH, RNASE1, RNASE6, RNASEH2A, RNF115, RNF122, RNF141, RNF167, RNF181, RNF187, RNF213, RNF5, RNF7, RNH1, RO60, ROGDI, ROMO1, RORA, RPA4, RPL10, RPL11, RPL13, RPL13A, RPL17, RPL21, RPL22L1, RPL23, RPL23A, RPL26L1, RPL27, RPL27A, RPL28, RPL29, RPL30, RPL32, RPL34, RPL35, RPL36, RPL37, RPL37A, RPL38, RPL39, RPL41, RPL9, RPLP1, RPS10, RPS11, RPS12, RPS14, RPS15, RPS16, RPS17, RPS18, RPS19, RPS19BP1, RPS2, RPS20, RPS23, RPS24, RPS26, RPS27, RPS29, RPS6, RPS6KA3, RPS6KA5, RPS6KB2, RPS9, RPSA, RRAS, RRP7A, RRP8, RTN1, RTN4, RWDD4, S100A10, S100A13, S100A4, S100A6, S100A8, S100B, S100P, SAMD3, SAMHD1, SAMM50, SAMSN1, SAP18, SAP30, SAR1A, SARAF, SAT2, SBDS, SBNO1, SBNO2, SCAMP1, SCAMP2, SCAMP4, SCFD1, SCIMP, SCIN, SCRN1, SCUBE2, SDAD1, SDCBP, SDF2L1, SDS, SEC11A, SEC61B, SEC61G, SEC62, SERBP1, SERF2, SERINC5, SERP1, SERPINA1, SERPINB1, SERPINB6, SERPINB8, SERPINB9, SERPINE1, SERPINF1, SERPING1, SERTAD1, SERTAD3, SESN1, SET, SETD4, SF3A1, SF3B5, SFI1, SFMBT2, SFPQ, SFT2D2, SFXN4, SGK1, SGK3, SGTB, SH3BGRL3, SH3BP1, SH3BP2, SH3D19, SH3TC1, SHMT1, SHMT2, SHPK, SIDT1, SIL1, SIRAL2, SKIC2, SKIC8, SLA, SLAMF8, SLAMF9, SLC11A1, SLC11A2, SLC14A1, SLC15A3, SLC16A10, SLC16A3, SLC16A7, SLC17A5, SLC18B1, SLC1A4, SLC24A4, SLC25A11, SLC25A5, SLC25A6, SLC31A1, SLC35D4, SLC35E4, SLC35F6, SLC35G2, SLC38A2, SLC39A1, SLC39A4, SLC49A4, SLC67A1, SLC6A6, SLC7A6OS, SLC7A8, SLFN12L, SLFN5, SLX9, SMAD1, SMAD3, SMARCB1, SMARCD3, SMARCE1, SMC1A, SMCO4, SMDT1, SMIM10, SMIM15, SMIM19, SMIM20, SMIM3, SMURF1, SNAI1, SNAPC1, SNAPIN, SNRNP200, SNRPB, SNRPD2, SNRPG, SNRPN, SNX1, SNX10, SNX11, SNX12, SNX13, SNX17, SNX22, SNX3, SNX6, SOCS4, SOCS5, SOD1, SON, SORD, SORL1, SPA17, SPAG9, SPCS1, SPCS2, SPDYE1, SPG21, SPI1, SPIN3, SPINT2, SPNS1, SPOCK2, SPOP, SPRTN, SPRYD4, SPTAN1, SQSTM1, SRGN, SRP14, SRP72, SRRM1, SRRM2, SRSF9, SSBP1, SSH2, SSNA1, SSR1, SSR2, SSR4, ST13, ST3GAL2, ST6GALNAC4, ST6GALNAC6, STAC3, STAM, STARD5, STAT1, STEAP4, STING1, STK40, STMN3, STOML2, STX10, STX11, STX4, STX6, STXBP3, SUCLG1, SUDS3, SUMO2, SURF2, SYAP1, SYF2, SYK, SYNE2, SYNGR1, SYNJ2BP, SYNRG, SZRD1, TAB3, TACC1, TAF10, TAF3, TAF9, TALDO1, TANGO2, TAS2R14, TBC1D10B, TBC1D5, TBCA, TBCE, TBX21, TCEAL4, TCF25, TCHH, TCN2, TCOF1, TELO2, TERF2, TFAM, TFE3, TFEC, TFRC, TGDS, TGFBI, TGM2, TGOLN2, THAP1, THBD, THBS1, THRA, THYN1, TIMD4, TIMM10, TIMM13, TIMM17A, TIMM22, TIMMDC1, TIMP1, TIMP2, TIPE3, TIPIN, TJP1, TLE5, TLN1, TLR10, TM2D2, TM9SF3, TMA7, TMBIM1, TMBIM4, TMBIM6, TMED2, TMED7, TMEM123, TMEM126B, TMEM141, TMEM147, TMEM14B, TMEM154, TMEM164, TMEM176B, TMEM18, TMEM208, TMEM218, TMEM219, TMEM220, TMEM238, TMEM256, TMEM258, TMEM37, TMEM42, TMEM50A, TMEM59, TMEM67, TMEM70, TMLHE, TMSB10, TMSB4X, TNFAIP2, TNFAIP3, TNFRSF4, TNFSF12, TNFSF15, TNPO3, TNRC18, TNRC6B, TOLLIP, TOMM22, TOMM7, TOP3A, TOX4, TP53, TPGS1, TPM4, TPMT, TPPP3, TPR, TPRKB, TPT1, TRA2B, TRADD, TRAF3IP3, TRAFD1, TRAM1, TRANK1, TRAPPC1, TRAPPC2L, TRAPPC5, TRAPPC6A, TREM1, TRH, TRIM25, TRIM58, TRIOBP, TRMT1, TRMT112, TRPT1, TRPV1, TRPV2, TSC22D2, TSC22D4, TSEN54, TSHZ3, TSLIG3A, TSPAN15, TSPAN33, TSPAN4, TSPO, TSPYL2, TSR3, TSSC4, TTC17, TTC39B, TTL, TTYH3, TUBA1A, TUBA1B, TUBA1C, TUBB, TUBB2A, TUBB2B, TUBB4B, TUBB6, TUBGCP4, TWF2, TXN, TXNIP, TXNL1, TYMP, TYROBP, UBA52, UBC, UBE2B, UBE2D2, UBE2D3, UBE2E3, UBE2L3, UBE2L6, UBE2S, UBIAD1, UBL5, UBXN1, UBXN6, UCHL3, UCP2, UFM1, UNC93B1, UPP1, UQCC1, UQCC4, UQCC5, UQCR10, UQCR11, UQCRC1, UQCRH, UQCRQ, URM1, UROS, USP1, USP15, USP34, USP47, UTP14C, UVRAG, UXT, VAMP2, VAMP3, VAMP5, VAMP7, VAMP8, VAPA, VASH2, VAT1, VCAN, VCL, VDAC2, VDAC3, VEGFB, VGLL4, VIM, VKORC1, VMA21, VMO1, VNN2, VOPP1, VPS13A, VPS28, VPS53, VPS72, VSIG10, VSIG4, VSIG8, WASF2, WBP1L, WBP2, WDPCP, WDR1, WDR11, WDR46, WDR53, WDR83OS, WIPF1, WLS, WSB1, WSB2, XAF1, XCL1, XPNPEP2, XPO4, XTBD1, YAF2, YBEY, YBX1, YDJC, YES1, YIF1B, YIPF3, YIPF4, YPEL4, YWHAE, YWHAH, ZBED3, ZBTB14, ZBTB3, ZBTB42, ZBTB43, ZBTB49, ZCCHC3, ZCRB1, ZCWPW2, ZDHHC3, ZDHHC4, ZEB1, ZEB2, ZFAND5, ZFP36, ZFP36L1, ZFP57, ZFP91, ZKSCAN1, ZKSCAN3, ZMAT2, ZMIZ1, ZNF146, ZNF200, ZNF207, ZNF22, ZNF233, ZNF28, ZNF292, ZNF331, ZNF358, ZNF37A, ZNF431, ZNF439, ZNF467, ZNF530, ZNF532, ZNF549, ZNF562, ZNF566, ZNF575, ZNF579, ZNF580, ZNF581, ZNF638, ZNF70, ZNF707, ZNF74, ZNF787, ZNF831, ZNF90, ZNF91, ZNRD2, ZRANB2, ZWILCH, ZXDC
Column: mmc8.xlsx-Monocytes-primerid

Genes (235): ABHD17A, AHNAK, ANKH, ANKRD49, ANP32A, ARL5B, ARPC2, ATG12, ATL3, ATP1A1, ATP1B3, B2M, BCL7C, BHLHE40, BIN1, BIN2, BLVRB, CALM1, CCL4, CCL4L2, CCL5, CCPG1, CCT6A, CD2, CD3D, CD3E, CD3G, CD59, CD7, CD82, CDK6, CELF2, CGRRF1, CHAMP1, CHD9, CHORDC1, CHST12, CISH, CMA1, COG1, COX18, COX7A1, CSRNP1, CSTPP1, CTNND1, CTSD, CXCR4, DAG1, DDA1, DHX57, DOK3, DTD1, DUSP1, ECSIT, EDARADD, EDEM2, EEIG1, EIF3F, ERAL1, ERI1, EXOC7, FADD, FAM107B, FAM177A1, FBXO34, FDX1, FLOT1, FNIP1, FTSJ1, GADD45GIP1, GALM, GGNBP2, GOLGA1, GPR35, GPRC5C, GZMA, HCST, HNRNPAB, HNRNPH1, HSPA9, ID2, IER3, IFITM3, IL32, IL33R, IL7R, INTS4, KCNQ1, KDELR2, KIFAP3, KIN, KLF2, KTN1, LAMTOR3, LAPTM5, LIF, LITAF, LRPAP1, LSG1, LYSET, MAP2K5, MBD2, MBP, MBTD1, MDM4, MECP2, MEPCE, MIIP, MOB3A, MROH8, MRPL19, MT1X, MYADM, MYL6, MZT1, NAMPT, NARS2, NASP, NCOA2, NCOR2, NDUFA12, NDUFC2, NFKBIA, NIBAN1, NIPA2, NKG7, NREP, NTM, NUP37, OAF, OSGIN2, OST4, PABPN1, PDK2, PDLIM5, PDLIM7, PEPD, PFN1, PIGF, PLEKHA3, PLEKHF2, PLEKHO2, PLK3, POLK, PPP1R12C, PPP1R15A, PPP1R15B, PPP1R18, PPP2CB, PPP2R1A, PRKACA, PRKD2, PSENEN, PSMD12, PTPRC, PUM1, RASGEF1B, RBCK1, RBM43, RCN2, RCSD1, RHBDD2, RHOH, RLF, RNASE1, RNF149, RPL36, RPL9, RPS29, RUNX3, SAFB2, SCAMP2, SEC22B, SEC22C, SEMA3D, SKA2, SKAP1, SLA, SLC25A44, SLC2A3, SLC40A1, SLC66A3, SMC5, SNAP29, SNAPC1, SOS2, SPG7, SPI1, SPOP, SREK1IP1, SRGN, SRPK2, SRSF7, STARD10, STK40, STX11, TCEA2, TGIF1, TGM1, TIMM10, TIMM44, TMEM167A, TMEM176B, TMEM91, TNFAIP3, TOR3A, TPSAB1, TPSD1, TSC22D2, TSEN54, TTC28, TUBB6, TXNIP, TXNL1, UBE2D3, UBE2E1, UBE3A, UNK, UQCC5, UQCRB, USF2, VIM, VMP1, VPS51, WDR13, WDR7, XRN2, YEATS4, ZFAND6, ZFP30, ZFP36, ZNF154, ZNF219, ZNF224, ZNF556
Column: mmc8.xlsx-MastCells-primerid

Genes (921): AARSD1, AASDHPPT, ABCB8, ABHD10, ABHD12, ABL1, ABTB1, ACAA2, ACADS, ACAP1, ACKR1, ACLY, ACTR2, ADAM23, ADIPOR1, ADPRS, AFAP1, AFF4, AGFG2, AHI1, AHNAK, AKAP11, AKAP8L, AKT1, ALG5, ALG9, AMN1, ANKRD12, ANKRD28, ANKRD44, ANKRD55, AP1S2, AP2A2, AP2B1, AP3M2, APBA2, APOL2, APOL3, APOL6, ARAP2, ARC, ARCN1, ARF5, ARFIP1, ARFRP1, ARGLU1, ARHGAP21, ARHGEF10L, ARHGEF19, ARHGEF35, ARID1A, ARL8B, ARLN, ARMC1, ARPC1A, ARPC2, ARRDC2, ARRDC3, ASB6, ASPSCR1, ASTE1, ATF1, ATF4, ATF6B, ATG12, ATG4D, ATIC, ATL3, ATP13A3, ATP6AP2, ATP6V0E1, ATP6V0E2, ATPSCKMT, B9D2, BAG1, BAX, BAZ1A, BCDIN3D, BCL2L11, BFSP2, BIRC3, BLVRA, BOLA2B, BPHL, BRCC3, BRD8, BRI3, BRK1, BRMS1, BTF3, BTLA, BTN3A2, C11orf71, C12orf42, C19orf12, C19orf73, C1D, C1GALT1C1, C1orf122, C22orf39, C3orf52, C5, C9orf72, CA5B, CALM1, CALM3, CAPN7, CAPZB, CARD8, CASP1, CAV1, CBX3, CCDC127, CCDC154, CCDC159, CCDC167, CCDC18, CCDC50, CCDC74A, CCDC97, CCNC, CCNH, CCNL1, CCNT1, CCNT2, CD247, CD248, CD3E, CD3G, CD8B, CD99, CDC123, CDC27, CDC37, CDC73, CDIN1, CDK13, CDK5, CDK6, CDKN2AIP, CDV3, CDYL, CEBPZ, CENPP, CEP63, CEP68, CERT1, CHCHD10, CHLSN, CHMP1B, CHMP2A, CHMP3, CHMP5, CIAO3, CIDEB, CINP, CISD3, CISH, CKAP2, CKAP5, CLEC2B, CLMB, CLPTM1L, CNBD2, CNN3, CNOT8, CNPY3, COG7, COLQ, COPB1, COPS4, COQ10A, COQ10B, CORO1B, COX14, COX5B, COX7B, COXFA4, CPS1, CPTP, CSAD, CSGALNACT2, CSNK1E, CSTB, CTCF, CTNNBL1, CTSD, CUL5, CXCL13, CXCR3, CXCR4, CXXC1, CYCS, CYLD, CYRIB, DBNDD1, DBR1, DCAF12, DDAH2, DDHD1, DDX49, DDX50, DDX52, DDX59, DDX6, DEMA1, DESI1, DGKD, DHRS4, DHRS7, DHX15, DHX16, DNAJA1, DNAJA2, DNAJB2, DNAJC1, DNAJC15, DNAJC4, DNAL4, DNPEP, DPY19L4, DSG2, DTX1, DUS2, DUS4L, DUSP11, DYNC1I2, DYNC1LI1, DYNLL2, EAF1, ECRG4, ECSCR, EEA1, EEF1A1, EFCAB14, EI24, EIF1, EIF1B, EIF2AK4, EIF3A, EIF3I, EIF3L, EIF3M, EIF4B, ELK3, ELP2, ELP5, EMC6, EMC7, EMILIN1, EPOR, EPRS1, ERAP2, ERBB2, ERGIC3, ERI3, ERP29, ESR2, ETF1, ETFA, ETV2, F12, FAM111A, FAM149B1, FAM199X, FAM91A1, FAR2, FARS2, FBLN7, FBRSL1, FBXL5, FBXO15, FBXW2, FEZ2, FGFR1OP2, FIP1L1, FKBP11, FKBP8, FLNA, FLT1, FMO4, FOS, FOXJ3, FOXO3, FOXP1, FOXP4, FRYL, FTL, FTSJ3, FXR1, FYCO1, G3BP2, GADD45G, GALNT2, GANC, GAPDH, GCC1, GDE1, GFER, GFI1, GGCX, GGPS1, GIMAP2, GIMAP4, GIMAP7, GLO1, GLRX5, GLUL, GMCL1, GNA13, GNAO1, GNB2, GNG2, GNPTG, GOLGB1, GPBP1, GPN3, GPR108, GPR157, GPR25, GRM3, GRSF1, GSTO1, GSTP1, GTF2F1, H1-2, H2AZ1, H2AZ2, HACL1, HAGH, HAUS5, HAX1, HBS1L, HCCS, HDAC1, HDAC5, HDAC6, HDDC2, HDGF, HELLS, HEXA, HIP1R, HMGB2, HMGN2, HNRNPA1, HNRNPA2B1, HNRNPA3, HNRNPAB, HNRNPD, HNRNPDL, HNRNPH3, HNRNPR, HNRNPU, HOXA5, HSP90AB1, ICAM2, IDI1, IER3IP1, IFI27L1, IFT57, IFT88, IGBP1, IGFBP7, IGSF8, IKBKG, IKZF2, IL27RA, IL33, IL6R, IMP4, IMPDH1, INPP1, IQGAP2, IRF1, IRF2, IRF2BPL, IRF7, ITFG1, ITGA6, ITM2B, JADE2, JAM2, JARID2, JOSD1, KDM3A, KGD4, KHDRBS1, KIAA0825, KIR3DL2, KIT, KLF2, KLHDC2, KLHDC4, KLHL17, KLHL23, KLHL5, KLRB1, KPNA1, KPNA2, KPNA4, KRABD4, KREMEN1, KRT18, LAMTOR2, LAPTM5, LARS1, LAT, LAT2, LCK, LDAF1, LGALS1, LIN52, LIX1L, LMAN1, LMAN2, LMF2, LPXN, LRPPRC, LRRC59, LRRC75A, LRRFIP1, LRRFIP2, LSM10, LSM14A, LUZP1, LYPLA1, LYPLAL1, LYRM4, LZTS1, MAD2L1BP, MAGOHB, MAN1A2, MANEAL, MAPK1IP1L, MAPT, MASTL, MBIP, MBLAC2, MCCC2, MCOLN2, MDC1, MDH2, ME2, MEA1, MEAF6, MED10, MED14, METTL14, METTL4, METTL5, MFHAS1, MGA, MGAT1, MGAT4B, MGST3, MIB2, MICU1, MID1IP1, MIDN, MIER1, MIF4GD, MKKS, MMP19, MOB4, MON1B, MORF4L1, MORN3, MPHOSPH8, MRFAP1L1, MRPL12, MRPL15, MRPL17, MRPL23, MRPL3, MRPL47, MRPL49, MRPL57, MRPS27, MRPS33, MRPS6, MS4A6A, MSANTD4, MSH6, MSL3, MT1X, MT2A, MTCH1, MTCH2, MTDH, MTFR1L, MTHFD2, MTHFS, MUTYH, MX1, MXD3, MXRA8, MYBL1, MYH10, MYL12B, MYNN, MZT2A, MZT2B, N4BP1, N4BP2L2, NAALADL1, NACA, NADK, NCOR1, NCSTN, NDE1, NDRG3, NDUFA11, NDUFA13, NDUFA2, NDUFA6, NDUFS2, NDUFS8, NEK10, NFKBIB, NFKBIZ, NFYB, NHERF1, NIP7, NIPSNAP1, NKIRAS2, NKRF, NMB, NME1, NME6, NMT1, NOL9, NOP10, NPEPPS, NQO1, NRAS, NSMCE4A, NT5M, NUB1, NUCB2, NUDC, NUDCD3, OAS2, OAT, OCIAD1, ODC1, OPTN, ORC4, ORMDL2, OSBPL10, OSBPL8, PABIR2, PABIR3, PAG1, PAICS, PARP8, PCBP4, PCDHGA10, PCGF5, PCNA, PDLIM1, PDSS2, PDZD11, PFDN6, PGBD2, PGK1, PGP, PGS1, PHAX, PHF10, PHF11, PHPT1, PHYKPL, PIGT, PKM, PLEKHF1, PLEKHM2, PLK2, PNKD, POC5, POLR2C, POLR2E, POLR2G, POLR2J, POLR3K, POP4, PPIP5K2, PPM1D, PPM1M, PPME1, PPP2CB, PPP2R2A, PPP2R5E, PPP4C, PPP4R4, PPP5C, PPP6R3, PRAF2, PRDX1, PRF1, PRKAA1, PRKAR2B, PRKCI, PRMT2, PRMT9, PROX1, PRPF31, PRPF38B, PRRC2A, PSEN2, PSENEN, PSMA7, PSMB10, PSMB5, PSMB6, PSMB9, PSMC3, PSMC6, PSMD8, PSME3, PSMF1, PTGER4, PTPRC, PTPRN2, PTRHD1, PTTG1IP, PXMP2, PXYLP1, RAB11A, RAB11FIP4, RAB27A, RAB8B, RABAC1, RAD23A, RAD50, RAD51C, RANBP6, RAP1GDS1, RASD1, RASGRP2, RBM6, RBM8A, RCOR3, REXO4, RFX7, RGL4, RGP1, RGPD2, RGS14, RGS16, RGS17, RHOA, RIF1, RLF, RNASEH2C, RNF125, RNF130, RNF167, RNF187, RNF34, RNF38, RNMT, RO60, RPA2, RPAIN, RPL10A, RPL11, RPL13A, RPL15, RPL27A, RPL35, RPL36, RPL4, RPL5, RPL7, RPL7A, RPL9, RPLP1, RPS19, RPS27L, RPS8, RPS9, RRP15, RSAD1, RSRP1, RTF1, RYBP, SAMM50, SAP18, SARAF, SBNO1, SCFD1, SCGB3A1, SDF4, SDR42E1, SEC22B, SEC31A, SEC61B, SEC61G, SEH1L, SENP1, SFI1, SGPP2, SGTB, SH3BP5L, SH3GLB1, SH3KBP1, SHROOM4, SIAH2, SIGIRR, SIK2, SIKE1, SIRT2, SLA2, SLC10A7, SLC17A9, SLC25A37, SLC2A3, SLC35G1, SLC39A7, SLC45A1, SLC45A4, SLC52A2, SLC5A3, SLC7A8, SLFN5, SMAD5, SMARCAD1, SMC4, SMCO4, SMDT1, SNAP29, SNAPC2, SNRK, SNRNP35, SNRPB2, SNRPD1, SNRPD3, SNRPG, SNTA1, SNTG2, SNX2, SOD3, SP2, SPAG7, SPATC1L, SPOCK2, SPRY2, SPSB3, SRA1, SRCAP, SRGN, SRP19, SRRM2, SRSF5, SRSF7, SSB, SSH2, ST6GAL1, STAG1, STARD3, STAT1, STAT4, STAU2, STIP1, STK38, STUB1, STX10, SUCLG1, SUMO3, SURF1, SVIP, SYNGAP1, SYTL4, TACC1, TACO1, TADA1, TADA3, TAF1D, TAF5L, TAF6L, TARS3, TBC1D10C, TBC1D2, TCEA2, TCEAL3, TCFL5, TESPA1, TEX30, TFF3, TFPI, THAP4, THAP7, THEM4, THOC2, THOC5, THOC7, THUMPD1, TIMMDC1, TIMP2, TLCD1, TM2D3, TM9SF2, TM9SF3, TMC6, TMCC1, TMED3, TMEM116, TMEM141, TMEM147, TMEM14B, TMEM165, TMEM179B, TMEM183A, TMEM209, TMEM258, TMEM87A, TMX4, TNFAIP8, TNFRSF4, TNFSF10, TNFSF8, TOMM20, TOMM7, TOPBP1, TOPORS, TPRA1, TRABD, TRADD, TRAPPC8, TRIM4, TRMT112, TRPM7, TSPAN15, TSPAN18, TSPAN6, TTC1, TTL, TUBA1A, TUBA1B, TULP4, TXK, TXNDC12, TYMP, UAP1, UBA6, UBAC2, UBE2D2, UBE2D4, UBE2H, UBE2L3, UBE2L6, UBE2S, UBN1, UBXN4, UBXN6, UMPS, UNC93B1, UQCC2, UROS, USF2, UTP14A, VAMP2, VAMP8, VAPA, VPS26A, VPS28, VPS51, VPS72, VRK1, VSIG1, VWA8, WASF2, WBP4, WDR18, WDR45, WHR1, WWP1, XBP1, XPA, XRCC1, XRCC6, YPEL5, YTHDC2, ZBED11, ZBTB35, ZC3H12D, ZC3H13, ZCCHC17, ZCCHC2, ZCCHC7, ZFP14, ZFP69B, ZFP91, ZNF107, ZNF165, ZNF17, ZNF181, ZNF227, ZNF236, ZNF251, ZNF280D, ZNF296, ZNF326, ZNF331, ZNF394, ZNF414, ZNF563, ZNF570, ZNF611, ZNF653, ZNF681, ZNF692, ZNF706, ZNF721, ZNF766, ZNF780A, ZNF821, ZNF835, ZNF853, ZP3, ZWILCH
Column: mmc8.xlsx-DendriticCells-primerid

Paper: PMC10879712 (part 1 of 2)
